Paper: PMC11164737
Source: Rummagene, which extracts columns of genes from supplementary tables. Genes are given as human symbols even where the study used another organism, and not in the table's order.

Column: 10875_2024_Article_1739.nxml-Table_1-Marker
Genes (6): CD69 CD4 APC CD14 CD19 CD8A
